Paper: PMC3705759
Gene lists read by software from the paper's tables and supplementary files (Rummagene). Names were converted to human gene symbols, whatever the organism studied; row order is not kept.

Column: v1.xml-Table_1-Gene_affected_by_CNV_s
Genes (41): ABCA4, ABCC6, APP, BDNF, CHEK2, CHM, COL4A3, DMD, DSP, FBN1, FECH, FLNC, FTL, GRHL2, HPRT1, INSR, ITPR1, KIF1B, LIPC, LMNB1, LRRK2, MFN2, MYBPC3, MYH14, MYH9, MYO6, MYOC, PMP22, PMS2, POLG2, PON1, PRKCG, PRODH, RP1, RP2, SDHB, SGCE, SNCA, SPAST, TBXT, WNK1
